Paper: PMC3937208
Gene lists read by software from the paper's tables and supplementary files (Rummagene). Names were converted to human gene symbols, whatever the organism studied; row order is not kept.

Column: cib-7-e27887.nxml--Mutated_gene
Caption: a limited number of papers report deleterious mutations related to PNDDs in GRMs (see **Table 1**)  Contribution of glutamate receptor subunit mutations to psychiatric and neurodevelopmental disordersGRIA2IDGRIA3ASD and IDASDCACNG2CNIH2GRIK2GRIK4GRIN1NSID and EpilepsyGRIN2AGRIN2BID with focal epilepsyASD with IDGRIN2CGRIN3AGRM1SZADHDBPGRM3GRM5GRM7GRM8
Genes (19): ARSD, CACNG2, CNIH2, GRIA2, GRIA3, GRIK2, GRIK4, GRIN1, GRIN2A, GRIN2B, GRIN2C, GRIN3A, GRM1, GRM3, GRM5, GRM7, GRM8, HP, ID1
